Source: Rummagene, which extracts columns of genes from supplementary tables. Genes are given as human symbols even where the study used another organism, and not in the table's order.

Genes (55): ACTB, AMH, BCL6B, BEX1, BRD2, CCL3, CCR1, CDC42, CDH1, CSF1, CST9L, CTNNB1, CXCR4, CYP26B1, DEFB119, DMRT1, EGF, EGR3, ETV5, FGF2, FOXL2, FSHR, GATA4, GDNF, GFRA1, HES1, HEY1, HOPX, IGF1, INHBB, JAG1, JUN, KIT, LIF, LIN28A, NFKB1, NOTCH1, NR3C1, NR4A1, PAK1, PDGFA, PDGFB, RAC1, RBPJ, RET, RHOA, S100A13, SIN3A, SOX9, VCL, VEGFA, WNT3A, WNT5A, WT1, WTAP
Column: fendo-13-897062.nxml--Protein
Caption: of Claudin 11 (Cldn11), Vinculin (Vcl), and gap junction protein alpha 3 (Gja3) ( **Table 1**)  Names and functions of proteins discussed in this reviewACTBAIP1 (WDR1)AMHAR (NR3C4)ARID4A/ARI4AARID4B/ARI4BBCL6BBEX1CCL3CCL9CCR1CDC42CDH1CLDN11/CLD11CSF1CST9LCTNNB1CXCL12/SDF1CXCR4CYP26B1DEFB119DMRT1EGFEGR3ENO1/ENOAERK5/MAPK7ETV5FGF2FOXL2FSHFSHRGATA4GDNFGFRA1GJA3 (CX46)HES1HEY1HOPXIGF1INHBBJAG1JUNKITKITLLIFLIN28NFKB1NOTCH1NR3C1NR4A1PAK1PDGFAPDGFBPLZF (ZBTB16)RAC1RARA/GRBPJRETRHOARHOX5S100A13SIN3ASOHlH1SOHlH2SOX9VEGFAVEGFA164VCLWNT5AWNT3AWT1WTAP

Paper: PMC9226676
